Source: Rummagene, which extracts columns of genes from supplementary tables. Genes are given as human symbols even where the study used another organism, and not in the table's order.

Genes (12): ATXN2L CAPRIN1 FAM120A HNRNPC HNRNPUL1 LARP4B NUDT21 SFPQ UBAP2L UPF1 YTHDF1 YTHDF2
Column: viruses-13-00952.nxml--Protein
Caption: of ribonucleoprotein complexes associated with specific structural domains of the FMDV IRES element [123] (**Table 1**)  Examples of host RNA-binding proteins interacting with the FMDV IRESHNRNPCHNRNPD/AUF1KHSRP/FUBP2SYNCRIP/HNRNPQHNRNPUL1HNRNPA1/A0SFPQNUDT21FAM120AIGF2BP3/IMP3LARP4BUPF1CAPRIN1ATXN2LUBAP2LYTHDF1YTHDF2

Paper: PMC8224014
